Source: Rummagene, which extracts columns of genes from supplementary tables. Genes are given as human symbols even where the study used another organism, and not in the table's order.

Genes (39): APC ASCL1 ASCL2 CACNA1C CD81 CDKL2 CFAP70 CRACR2A CTPS2 CYBA DDAH2 DUSP22 EPSTI1 EVX1 EYA4 GATA5 GFI1 GFRA1 GYPC HELT HLA-DOA HLA-DQB2 HOXB4 HOXC4 HOXC8 HOXD1 HS3ST1 LTA MEST OGDHL OLIG1 OPRK1 PDPN PON3 SCGN TACR1 TBX2 TNXB TRIM58
Column: ol-18-02-1287.nxml--Gene_s
Caption: of fit and the simplicity of the classifier. Therefore, these 60 DMRs listed in **Table IV**  Differentially methylated regions for predicting patients who are resistant to endocrine therapyEFCAB4BPDPNHIST1H4L, HIST1H3IEPSTI1CACNA1CAPCHCFC1, TMEM187SCGNTRIM58MIR589, FBXL18ELF5SLFN12C3orf18SCGB3A1SIPA1ACP5MIR155HGNKX6-2ZNF880IGFBP7ALOX5PHOX2APPP2R5CNFICHIST1H4FIKZF1CBR1ZNF572DUOX1, DUOXA1CHRDL1PLA2G3GLB1L3VIPR2GSX1HLA-DPB1CDYLDIP2CFAM115ALOC389333TRIM68KCNS3DOCK9ALG13SLAMF1ARHGEF10MT1GLIN7ATTC15CTBP1FBXO31EBF1FERMT3CD48TRAPPC9HEXDCACSL1RASAL2ZNF423PRKCZ

Genes (53): ACP5 ACSL1 ALG13 ALOX5 APC ARHGEF10 C3orf18 CACNA1C CBR1 CD48 CDYL CHRDL1 CRACR2A CTBP1 DIP2C DOCK9 EBF1 ELF5 EPSTI1 FBXO31 FERMT3 GLB1L3 GSX1 H4C6 HEXD HLA-DPB1 IGFBP7 IKZF1 KCNS3 LIN7A MT1G NFIC NKX6-2 PDPN PHOX2A PLA2G3 PPP2R5C PRKCZ RASAL2 SCGB3A1 SCGN SIPA1 SLAMF1 SLFN12 TCAF1 TRAPPC12 TRAPPC9 TRIM58 TRIM68 VIPR2 ZNF423 ZNF572 ZNF880
Column: ol-18-02-1287.nxml--Gene_symbol

Paper: PMC6607238
